Paper: PMC11965864
Source: Rummagene, which extracts columns of genes from supplementary tables. Genes are given as human symbols even where the study used another organism, and not in the table's order.

Column: pat-2025-0092-0002-541974.nxml-Table_1-Gene
Genes (22): B2M CCND1 PIK3C2G ATM IRF7 RNF213 GPR137C ANKRD17 SOCS1 IGLL5 GCNT4 JAK3 AFTPH H1-3 SEMA3E NEK1 BCL2 NOTCH1 CHD1 NFKBIA KLHL38 UBR5
